Paper: PMC7576810 (part 2 of 2)
Gene lists read by software from the paper's tables and supplementary files (Rummagene). Names were converted to human gene symbols, whatever the organism studied; row order is not kept.

Column: 41419_2020_3099_MOESM9_ESM.xlsx-Analysis_using_CRAPOME_platform-Unnamed_1
Caption: pRSV-Rev were used as described. Primer sequences are provided in the Supplementary Material Table **2**  Supplementary Excel table 2 -Interactome
Genes (1205): A1BG, A2M, AACS, AARS1, AASDHPPT, AATF, ABCD4, ABCF1, ABI2, ACACB, ACAD9, ACAT1, ACAT2, ACLY, ACOT7, ACP1, ACTR1A, ACTR3, ADAM28, ADCY1, ADGB, ADGRV1, ADH5, ADI1, ADNP, ADPRS, ADRM1, ADSL, AFF1, AGK, AGPAT1, AHCY, AHDC1, AHI1, AHR, AHSG, AIFM1, AIMP1, AIP, AK1, AK2, AK9, AKAP7, AKR1A1, AKR1B1, AKR7A2, ALDH1L1, ALDH2, ALDH3A2, ALDH6A1, ALDH7A1, ALDH9A1, ALDOC, ALKBH5, ALOX12, ALPK2, ALS2, AMBP, AMDHD1, AMPD2, ANK2, ANKRD11, ANKRD6, ANP32A, ANP32B, ANP32E, ANXA1, ANXA11, ANXA2, ANXA5, ANXA7, AP1B1, AP1G1, AP2A2, APAF1, APBA3, APC, APEX1, API5, APMAP, APOA1, APOA2, APOA4, APOB, APOC3, APOE, APOH, APRT, ARF3, ARF6, ARHGAP9, ARHGDIA, ARHGEF17, ARID1B, ARL1, ARL2, ARMC3, ARMCX2, ARPC2, ARPC3, ARPC4-TTLL3, ARSA, ASPDH, ASRGL1, ATG16L2, ATIC, ATP10D, ATP1A1, ATP2A2, ATP2B2, ATP6V1B2, ATP6V1E1, ATP8B1, ATP9B, ATXN10, ATXN1L, ATXN2L, ATXN7L2, B4GALNT2, BAP1, BCAP31, BCL11A, BID, BLVRA, BMPR2, BPIFB2, BPNT1, BRAF, BRAP, BRD9, BRI3BP, BRSK1, BRSK2, BSG, BTF3, BTNL2, BUB3, C4A, CAB39, CACNA1A, CACNG6, CACYBP, CAD, CALM1, CALR, CAMK4, CAMSAP1, CAMSAP3, CAMTA2, CAND1, CANX, CAP1, CAPNS1, CAPZA1, CAPZB, CARM1, CARS1, CASP3, CASP8, CBL, CBR1, CBR4, CBX1, CBX3, CCDC138, CCDC171, CCDC180, CCDC38, CCDC74B, CCT7, CD200, CD44, CDAN1, CDC37, CDC42, CDC42EP1, CDH2, CDIPT, CDK1, CDK3, CDK5RAP2, CDY1, CEL, CENPF, CEP295NL, CFAP69, CGGBP1, CHCHD3, CHEK1, CHTF8, CIAPIN1, CIRBP, CIT, CKMT1A, CLASP1, CLCN1, CLIC1, CLIC4, CLNS1A, CLTC, CLU, CMAS, CMPK1, CMTM1, CNBP, CNDP2, CNN3, CNTLN, COG6, COL4A4, COL7A1, COMMD10, COMMD3, COPE, COPS2, COPS3, COPS4, COPS5, COPS6, COPS7A, COPS7B, COPS8, COPZ1, COQ10A, COQ8B, CORO1B, CORO1C, COX4I1, CP, CPNE1, CPNE3, CPSF6, CPSF7, CPVL, CREBRF, CRKL, CROT, CS, CSDE1, CSF1R, CSK, CSNK2A1, CSNK2A2, CSNK2B, CSRP2, CSTB, CSTF1, CSTF2, CTBP2, CTRB1, CTSV, CTTN, CUTA, CUX1, CXCL8, CYB5R3, CYC1, CYLC1, CYLD, CYRIB, CYSLTR1, DAAM2, DAP3, DARS1, DAZAP1, DCAF12, DCAF5, DCAF7, DCHS2, DCTD, DCTN2, DCTN3, DCTPP1, DCX, DCXR, DDAH1, DDHD1, DDOST, DDX1, DDX17, DDX19A, DDX23, DDX39B, DDX46, DDX56, DDX6, DEK, DENND2B, DENND4A, DENND5A, DENR, DEPDC1, DGCR8, DHRS7C, DIABLO, DIMT1, DLD, DLST, DLX6, DMXL2, DNAH10, DNAH17, DNAJA2, DNAJA3, DNAJB8, DNAJC7, DNAJC8, DNAJC9, DNHD1, DNM2, DNMT3A, DNPEP, DNPH1, DOC2A, DOCK11, DOK1, DPH1, DPM1, DPP7, DPY19L4, DRAP1, DRC9, DRG1, DSG4, DST, DSTN, DTYMK, DUOXA1, DUS2, DUSP12, DUSP3, DUT, ECH1, ECHS1, ECI1, EDARADD, EDRF1, EEF1D, EEF1E1, EEF1G, EFCAB5, EFEMP1, EGF, EHMT1, EIF2B3, EIF2D, EIF2S1, EIF2S2, EIF2S3, EIF3A, EIF3B, EIF3CL, EIF3D, EIF3E, EIF3F, EIF3G, EIF3H, EIF3I, EIF3J, EIF3K, EIF3M, EIF4B, EIF4E, EIF4G1, EIF4H, EIF5, EIF5A, EIF6, ELAVL1, ELFN2, EMC8, EMD, ENOSF1, EPM2AIP1, EPRS1, ERC2, ERH, ERICH3, ERMN, ERP29, ERP44, ESD, ETF1, ETFA, ETFB, EVX2, EWSR1, EXOC7, EXOG, EXOSC2, EXOSC3, EXOSC4, EXOSC6, EXOSC8, F7, FAF2, FAM111A, FAM120B, FAM171A2, FAM47A, FANCB, FASN, FBL, FBLL1, FBLN1, FBXO22, FCGBP, FDFT1, FDPS, FEN1, FGA, FGB, FGG, FH, FHL1, FKBP3, FKBP4, FKBP5, FLAD1, FOXP2, FSCN1, FTO, GALK1, GANAB, GAR1, GBA2, GC, GDI2, GGCT, GLO1, GLOD4, GLRX3, GLUD1, GLUL, GMDS, GNA13, GNAS, GNB3, GNGT2, GNL1, GNPDA1, GNPNAT1, GNRH2, GOT1, GOT2, GPHN, GPS1, GPX4, GRB2, GRPEL1, GRWD1, GSN, GSPT1, GSPT2, GSS, GSTK1, GSTM3, GSTO1, GSTP1, GTPBP2, GUCY2D, H1-10, H2AC20, HACD3, HACE1, HACL1, HADH, HADHB, HAGH, HARBI1, HARS1, HAX1, HBA2, HBB, HDAC2, HDDC2, HDDC3, HDGF, HDLBP, HGH1, HINT1, HK1, HMGA2, HMGB1, HMGB2, HMGB3, HMGN1, HMGN5, HNRNPA0, HNRNPA1, HNRNPAB, HNRNPC, HNRNPH3, HNRNPM, HNRNPUL2, HOOK2, HP, HPX, HRG, HSD17B12, HSD17B4, HSP90AA1, HSPA1B, HSPE1, HTATSF1, IARS1, IDH3A, IDH3B, IDI1, IGFN1, IGSF23, IKZF2, ILF2, ILF3, IMPDH2, IQGAP1, IRAG2, IRF5, IRS1, ISG20L2, ISYNA1, ITGB1BP1, ITIH1, ITIH2, ITIH4, ITSN1, IVD, JAKMIP3, JPT2, KAT5, KCNH3, KCNQ5, KCTD12, KDM1A, KHSRP, KIAA1217, KIF18B, KIF3C, KLHDC3, KLHL1, KLHL3, KLK12, KNG1, KPNA2, KPNB1, KRT82, KRT9, KRTAP13-2, LAMB3, LAMP2, LANCL1, LANCL2, LAP3, LBR, LDAH, LDHB, LEPROTL1, LHX2, LIG3, LIMCH1, LIN7C, LLGL1, LMAN1, LNX2, LOC102724594, LONP1, LOXHD1, LRPAP1, LRPPRC, LRRC59, LRRK2, LRTM3, LSM12, LTA4H, LUC7L2, LYPLAL1, MACF1, MACROH2A1, MAFK, MAGEA11, MALRD1, MANF, MAP4, MAPK1, MAPRE1, MARF1, MAST2, MAT2B, MATR3, MCCC2, MCF2L, MCM2, MCM7, MCTS1, MDH1, MDH2, MECOM, MED12L, MED6, MIB2, MKLN1, MMAB, MMS22L, MOB1A, MOB1B, MOB2, MPPED1, MRNIP, MROH8, MRPL2, MRPL46, MRPL58, MRPS10, MRPS22, MRPS23, MRPS26, MRPS27, MRPS31, MRPS35, MRPS7, MRTO4, MSH2, MT-ATP6, MT-CYB, MTCH2, MTHFD2, MTHFS, MTPN, MTTP, MUC20, MXD1, MYBPC1, MYCBPAP, MYH10, MYL12A, MYL6B, MYLK3, MZT2B, NAA10, NAA15, NAA50, NAA60, NACA, NAE1, NANS, NAP1L1, NAP1L4, NASP, NAXE, NBEA, NBEAL1, NCOA7, NCOR1, NCOR2, NDUFA10, NDUFA8, NDUFAF8, NDUFB10, NDUFS3, NDUFS7, NDUFS8, NDUFV1, NEB, NHERF1, NIPSNAP1, NIPSNAP2, NIT1, NKX2-1, NLE1, NMBR, NME1, NOC4L, NOLC1, NPC1L1, NPM1, NPM2, NPM3, NR1H4, NRBF2, NSMF, NSUN5, NTPCR, NUDC, NUDT15, NUDT16L1, NUDT5, NUFIP1, NUP160, NUP85, OAS1, OAT, OBSCN, OLA1, OR10G7, OR2T2, OR52B6, ORM2, OSBPL1A, OSBPL6, OSGEP, OTUB1, OTUD7A, PA2G4, PABPN1, PAFAH1B2, PAFAH1B3, PAICS, PAPPA, PAPSS2, PARK7, PAWR, PAX7, PCBD1, PCBP1, PCCA, PCCB, PCDH15, PCDHGB3, PCMT1, PCNA, PCNP, PDAP1, PDCD6, PDCD6IP, PDHB, PDIA3, PDLIM1, PDLIM5, PDS5A, PDXK, PEBP1, PELP1, PEPD, PFAS, PFDN2, PFKFB3, PFN2, PGAM1, PGAM5, PGD, PGLS, PGM3, PGRMC1, PGRMC2, PHB1, PHB2, PHF20L1, PHGDH, PHOX2A, PIK3AP1, PIK3C3, PIN1, PIN4, PITHD1, PITPNA, PITPNB, PLAG1, PLBD1, PLCL2, PLEKHA1, PLEKHA6, PLOD3, PLPBP, PLS3, PLXDC1, PM20D2, PMPCA, PMPCB, PMVK, PNP, PNPO, POLDIP3, POLR2E, POLR2H, PPA1, PPIE, PPIF, PPIH, PPP1CA, PPP1CB, PPP1R3G, PPP2CB, PPP2R2A, PPP5C, PRAF2, PRDM11, PRDX1, PRIM1, PRIM2, PRKACA, PRKAG1, PRKAR2A, PRKCB, PRKDC, PRMT1, PRMT3, PRPF19, PRPF31, PRPH, PRPS1, PRPS1L1, PRPSAP2, PRR15, PRRX1, PRSS2, PRSS3, PSAT1, PSMA1, PSMA2, PSMA3, PSMA4, PSMA5, PSMA6, PSMA7, PSMB2, PSMB3, PSMB4, PSMB5, PSMB6, PSMB7, PSMB9, PSMC2, PSMC3, PSMC4, PSMC5, PSMC6, PSMD1, PSMD10, PSMD11, PSMD12, PSMD13, PSMD14, PSMD2, PSMD4, PSMD6, PSMD7, PSMD8, PSMD9, PSME1, PSME2, PSME3, PSMF1, PSMG1, PSMG2, PSPH, PTBP1, PTF1A, PTK6, PTPA, PTPMT1, PTPN11, PTPN5, PTPN9, PUF60, PXDN, PYCR1, PYCR3, PYGB, PYGL, PYHIN1, RAB11A, RAB11B, RAB18, RAB1B, RAB21, RAB2B, RAB5C, RAB7A, RAB9B, RACK1, RAD18, RAD21, RAD23B, RALA, RALGAPA2, RALY, RAN, RANBP1, RAP1A, RASAL1, RASSF8, RBBP4, RBM15, RBM17, RBM25, RBM45, RBM8A, RBMX, RCC1, RCN2, RDH11, RECQL, RECQL4, REN, REV1, RFC2, RFC3, RFC4, RFC5, RHOA, RNF181, RNF2, RNH1, RNPS1, ROCK1, RPL11, RPL13A, RPL18, RPL22, RPL24, RPL27, RPL27A, RPL4, RPL7, RPL7L1, RPL8, RPLP0, RPN2, RPP30, RPRD1B, RPS10, RPS11, RPS13, RPS18, RPS2, RPS24, RPS3, RPS3A, RPS4X, RPS5, RPS6, RPS7, RPS8, RPSA, RRM1, RSF1, RSL1D1, RSU1, RTCA, RTCB, RTN3, RTN4, RUNDC3A, RUVBL1, RUVBL2, RYR3, SAE1, SAMD9, SAMM50, SAR1A, SARNP, SBDS, SCAP, SCARF2, SCLY, SCN9A, SDHB, SEC14L4, SEC14L6, SEC24B, SEC61A2, SERBP1, SERPINA1, SERPINA3, SERPINA9, SERPINB6, SERPINC1, SERPING1, SERPINH1, SET, SF3B4, SFXN1, SGTA, SHMT2, SHROOM3, SIGMAR1, SIK2, SKIC8, SKP1, SLAIN2, SLC12A5, SLC13A1, SLC14A2, SLC16A1, SLC22A9, SLC25A1, SLC25A11, SLC25A12, SLC25A23, SLC25A24, SLC25A3, SLC27A1, SLC39A11, SLC39A6, SLC3A2, SLC4A1AP, SLC4A2, SLC4A7, SLK, SLX9, SMC1A, SMC2, SMC3, SMC4, SMG5, SMNDC1, SMS, SNRPA, SNRPA1, SNRPB2, SNRPN, SNTB2, SNX3, SNX5, SNX6, SNX7, SOCS6, SORBS2, SP110, SPANXB1, SPATA13, SPATA33, SPATA7, SPIN1, SPINK8, SRCAP, SRI, SRM, SRP54, SRPRB, SRRM3, SRRT, SRSF1, SRSF2, SRSF3, SRSF4, SRSF9, SSB, SSBP1, SSH1, SSR1, SSX4, ST13, STING1, STIP1, STK26, STOML1, STOML2, STRAP, STUB1, SUGT1, SULT1A2, SUPT16H, SURF2, SV2B, SYF2, SYNCRIP, SYNE1, SYNE2, SYNGR2, SYNGR3, SYTL2, TAB1, TACO1, TAGLN2, TALDO1, TAOK3, TARS3, TBCB, TBCE, TBR1, TCFL5, TECR, TET2, TF, TFAM, TFG, THADA, THAP11, THAP5, THEM6, THRB, THYN1, TIGAR, TIMM50, TIPRL, TJP2, TK1, TKT, TLDC2, TLN1, TLN2, TMA16, TMA7, TMED10, TMED2, TMEM106C, TMEM109, TMEM131, TMEM33, TMEM62, TMPO, TMX1, TNFRSF19, TNFSF12, TNPO1, TOMM22, TOR1AIP1, TP53BP2, TPD52L2, TPI1, TPM3, TPT1, TPTE2, TRAPPC3, TRAPPC4, TRIP13, TRNT1, TRPC4AP, TRRAP, TRUB1, TSKS, TSLIG3B, TSNAXIP1, TSPAN9, TTC17, TTC4, TTLL9, TTN, TTR, TUBA1B, TWF1, TXNDC5, TYK2, UBA1, UBAP2L, UBB, UBE2D3, UBE2K, UBE2L3, UBE2M, UBE2N, UBN2, UBR3, UBXN1, UCHL1, UCHL3, UCHL5, UFC1, UGGT1, UMPS, UPF1, UQCRC1, UQCRFS1, URB1, USP4, UTRN, VAPB, VASH2, VAT1, VBP1, VCL, VDAC1, VDAC2, VPS18, VPS25, VPS26A, VPS33A, VPS54, VTA1, VTN, WARS1, WDR35, WDR45, WWOX, XPO5, YBX1, YKT6, YWHAE, ZBTB1, ZC3H11B, ZC3H15, ZDHHC3, ZEB2, ZFAND4, ZMYM6, ZNF160, ZNF207, ZNF236, ZNF394, ZNF418, ZNF442, ZNF574, ZNF609, ZNF652, ZNF696, ZNF706, ZNF740, ZNF75D, ZNF816, ZNF879, ZNRF2, ZSCAN20, ZSWIM6, ZW10

Column: 41419_2020_3099_MOESM9_ESM.xlsx-Analysis_vs_Ivanochko_et_al-Ivanochko_et_al
Caption: pRSV-Rev were used as described. Primer sequences are provided in the Supplementary Material Table **2**  Supplementary Excel table 2 -Interactome
Genes (892): AATF, ABCD3, ABCE1, ABCF1, ABCF2, ACAA2, ACADM, ACO1, ACSL4, ACTB, ACTBL2, ACTC1, ACTL6A, ACTN4, ACTR1A, ACTR2, ACTR3, ADRM1, AFG2B, AFG3L2, AGPS, AHCTF1, AHNAK, AIFM1, AIM2, AIMP2, AKAP13, AKAP8, AKAP8L, ALDH18A1, ALDH1B1, ALYREF, AMD1, AP1G1, AP1M1, AP1S1, AP2M1, AP3B1, AP3D1, ARCN1, ARF4, ARHGEF1, ARHGEF2, ARHGEF28, ARID1B, ARL1, ARL6IP4, ARPC4, ATAD2, ATAD3A, ATAD3B, ATL3, ATP1A1, ATP2A2, ATP5F1A, ATP5F1B, ATP5F1C, ATP5ME, ATP5MF, ATP5MK, ATP5PB, ATP5PD, ATP5PF, ATP5PO, AURKB, BAG2, BANF1, BAZ1B, BCAS2, BCLAF1, BOP1, BRCA2, BRIX1, BSG, C19orf53, C1QBP, CAD, CALU, CAMK2B, CAMK2G, CAPN1, CAPN2, CAPNS1, CAPRIN1, CAV1, CAVIN1, CAVIN3, CBFB, CBLN4, CBX3, CCDC137, CCDC86, CCN1, CCNT2, CCT5, CCT6A, CD2BP2, CDC5L, CDCA7L, CDK1, CEBPZ, CENPB, CENPC, CFL1, CHAT, CHCHD3, CHD4, CHLSN, CIAO1, CIAO2B, CIRBP, CKAP4, CKAP5, CLINT1, CLK3, CLN3, CLTA, CLTC, CMAS, CNP, COL4A6, COPA, COPB1, COPB2, COPE, COPG1, COX20, COX4I1, COX5A, COX7A2, COXFA4, CPSF6, CPSF7, CRTAP, CSHL1, CSNK1A1, CSNK2A1, CSNK2A2, CSNK2B, CTBP1, CTBP2, CTPS1, CTR9, CYC1, CYFIP1, DAD1, DARS1, DCAF13, DCHS2, DCTN1, DDB1, DDOST, DDX1, DDX17, DDX18, DDX21, DDX24, DDX27, DDX31, DDX39A, DDX3X, DDX47, DDX49, DDX5, DDX50, DDX52, DDX56, DECR1, DGKZ, DHCR24, DHX15, DHX30, DHX9, DIMT1, DKC1, DNAJA1, DNAJA2, DNAJA3, DNAJB11, DNAJB12, DNAJB6, DNAJC9, DNM1, DNM2, DPM1, DPY30, DSP, DYNC1H1, DYNC1I2, DYNC1LI1, DYNLL1, EBNA1BP2, EED, EEF1A1, EEF1B2, EEF1D, EEF1G, EEF2, EFTUD2, EIF2A, EIF2S1, EIF3A, EIF3B, EIF3C, EIF3D, EIF3E, EIF3F, EIF3H, EIF3I, EIF3L, EIF4A1, EIF4A3, ELAVL1, ELOA, ELOB, ELOVL1, ELP1, EMD, EMG1, ENO1, EP400, EPRS1, ERCC2, ERH, ERLIN1, ESYT1, ESYT2, ETFA, EVPL, EWSR1, EXOSC10, EZR, FADS2, FAM120A, FAM186A, FAM193B, FAR1, FARSA, FASN, FAU, FBL, FGD6, FHL2, FIP1L1, FLII, FLNA, FLNC, FRMD6, FTSJ3, FUS, FUT8, FXR1, FXR2, G3BP1, G3BP2, GALK1, GANAB, GAPDH, GAR1, GATAD2A, GCDH, GEMIN4, GFPT1, GLUD1, GNA11, GNB2, GNL2, GNL3, GPATCH4, GPR179, GRWD1, GTF2I, GTPBP4, H1-0, H1-10, H1-2, H1-4, H2AC20, H2AC21, H2AX, H2AZ1, H2BC12, H3-3A, H3C1, H3C14, H4C9, HACD3, HADHA, HADHB, HAX1, HDAC1, HDAC2, HERC5, HFE, HK2, HLA-B, HLTF, HMG20A, HMGA1, HNRNPA0, HNRNPA1, HNRNPA2B1, HNRNPA3, HNRNPAB, HNRNPC, HNRNPD, HNRNPDL, HNRNPF, HNRNPH1, HNRNPH2, HNRNPH3, HNRNPK, HNRNPL, HNRNPM, HNRNPR, HNRNPU, HNRNPUL1, HNRNPUL2, HP1BP3, HPRT1, HRNR, HSD17B11, HSP90AA1, HSP90AB1, HSPA1L, HSPA5, HSPA8, HSPA9, HSPB1, HSPD1, IARS1, IDH3B, IFI16, IFT80, IGBP1, IGSF9B, IK, ILF2, ILF3, ILK, IMMT, IMP3, IMP4, INCENP, IPO9, IQGAP1, IQGAP3, JUN, KARS1, KCMF1, KDELR2, KEAP1, KHDRBS1, KIF23, KIF2B, KMT5A, KPNA2, KPNA6, KPNB1, KRI1, KRR1, KRT1, KRT10, KRT14, KRT16, KRT17, KRT18, KRT2, KRT4, KRT5, KRT6B, KRT7, KRT8, KRT9, KTN1, LAS1L, LBR, LDHA, LDHB, LENG8, LEO1, LGALS3BP, LIG3, LMNA, LMNB1, LMNB2, LMTK2, LRRC59, LTV1, LUZP1, LYAR, MACROH2A1, MAD2L1, MAGEB2, MAGED2, MAGEE2, MAP1B, MAP4, MAP7D1, MAT2A, MATR3, MAX, MCCC1, MCM3, MCM4, MCM6, MCM7, MDC1, MECOM, MGST1, MKI67, MOGS, MRPL11, MRPS15, MRPS21, MRPS22, MRPS34, MRPS5, MSH2, MSH6, MT-ATP6, MT-CO2, MTCH2, MTCL3, MTDH, MTREX, MVP, MYBBP1A, MYCBP, MYH10, MYH14, MYH9, MYL12B, MYL6, MYL9, MYO1B, MYO1C, NACA, NAMPT, NAP1L1, NAT10, NCAPD2, NCAPH, NCBP1, NDC1, NDUFA8, NDUFA9, NDUFS2, NDUFS3, NDUFS8, NES, NGDN, NHP2, NKRF, NLRC5, NLRP14, NNT, NOB1, NOC3L, NOL10, NOL6, NOL9, NOLC1, NOM1, NONO, NOP14, NOP2, NOP53, NOP56, NOP58, NPM1, NRP1, NSA2, NSF, NUCLEOLIN, NUDC, NUDT21, NUMA1, NUP107, NUP133, NUP160, NUP188, NUP205, NUP93, NUP98, NUSAP1, NXF1, OBI1, OSGEP, P4HA1, P4HB, PABPC1, PABPC4, PABPN1, PAF1, PARP1, PARPBP, PBRM1, PCBP1, PCDHGA9, PCK1, PCNA, PDCD11, PDCD6, PDE4A, PDHB, PDS5B, PDZD4, PFDN2, PFKL, PFKP, PGAM5, PHB1, PHB2, PHF6, PHGDH, PIGK, PIGT, PKM, PLEC, PLRG1, PMVK, PNN, PNO1, POLD3, POLDIP3, POLR1E, POLR2A, POLR2E, POLR2J, POLR2L, POP1, POU4F1, PPAN, PPIL3, PPP1CA, PPP1CB, PPP1CC, PPP1R13L, PPP2CA, PPP2R3A, PPP6C, PPP6R3, PPT1, PRKDC, PRPF19, PRPF3, PRPF4, PRPF40A, PRPF6, PRPF8, PSIP1, PSMB2, PSMC1, PSMC2, PSMC3, PSMC4, PSMC5, PSMC6, PSMD1, PSMD14, PSMD2, PSMD3, PSPC1, PTBP1, PUM3, PYCR1, PYGB, PYGL, RAB11A, RAB3GAP2, RAB5A, RAB8A, RAC2, RACK1, RAD21, RALY, RALYL, RAN, RANBP2, RARS1, RBBP4, RBFOX2, RBM14, RBM15, RBM15B, RBM28, RBM3, RBM39, RBM4B, RBM5, RBM7, RBM8A, RBMX, RCC1, RCN1, RCN2, RFC1, RFC3, RHEB, RHOT2, RING1, RIOX1, RMP64, RNPS1, RPA1, RPA3, RPAP1, RPF2, RPL10, RPL10A, RPL11, RPL12, RPL13, RPL13A, RPL14, RPL15, RPL17, RPL18, RPL18A, RPL19, RPL21, RPL22, RPL23, RPL23A, RPL24, RPL26, RPL26L1, RPL27, RPL27A, RPL28, RPL29, RPL3, RPL30, RPL31, RPL32, RPL34, RPL35, RPL35A, RPL36, RPL36A, RPL36AL, RPL37A, RPL38, RPL4, RPL5, RPL6, RPL7, RPL7A, RPL7L1, RPL8, RPL9, RPLP0, RPLP1, RPLP2, RPN1, RPN2, RPS10, RPS11, RPS13, RPS14, RPS15, RPS15A, RPS16, RPS17, RPS18, RPS19, RPS2, RPS20, RPS23, RPS24, RPS25, RPS26, RPS27, RPS27A, RPS27L, RPS29, RPS3, RPS3A, RPS4X, RPS5, RPS6, RPS6KA4, RPS7, RPS8, RPS9, RPSA, RRBP1, RRP1B, RRP8, RRS1, RSL1D1, RTCB, RTRAF, RUNX1, RUVBL2, SAFB, SAFB2, SAMHD1, SAP18, SAR1A, SART1, SCAF11, SEC11A, SEC13, SEC16A, SEC22B, SEC61A1, SEC61B, SENP1, SENP3, SERBP1, SERPINH1, SET, SF3B1, SF3B2, SF3B3, SF3B4, SF3B6, SFPQ, SFXN1, SFXN3, SH3BP4, SIPA1, SKIC8, SKP1, SLC16A3, SLC1A5, SLC25A10, SLC25A11, SLC25A13, SLC25A3, SLC25A5, SLC25A6, SLC2A1, SLC39A7, SLC3A2, SLC5A2, SLC7A5, SLU7, SMARCA1, SMARCA5, SMC1A, SMC2, SMC3, SMC4, SMTN, SND1, SNRNP200, SNRNP40, SNRPA1, SNRPB, SNRPB2, SNRPD1, SNRPD2, SNRPD3, SNRPE, SNRPF, SNW1, SNX9, SON, SPATA7, SPATS2L, SPCS2, SPCS3, SPTLC1, SPTLC2, SQSTM1, SRP14, SRP9, SRPK1, SRPRB, SRRM2, SRSF1, SRSF10, SRSF3, SRSF6, SRSF7, SRSF9, SSB, SSR1, SSR3, SSR4, SSRP1, STAU1, STT3A, STT3B, SUB1, SUCLA2, SUCLG1, SUCLG2, SUGP2, SUPT16H, SYNCRIP, TAF15, TARDBP, TARS1, TASOR, TBL2, TBL3, TBX4, TCOF1, TCP1, TECR, TFRC, THOC2, THRAP3, TIMM13, TIMM23, TIMM44, TIMM50, TJP1, TMED10, TMED5, TMED9, TMEM165, TMEM33, TMPO, TOP1, TOP2A, TOP2B, TOR4A, TP53, TPX2, TRA2A, TRA2B, TRAM1, TRIM21, TRIM25, TRIO, TRIP10, TRMT10C, TSLIG3A, TTC27, TUBA1A, TUBA1C, TUBA4A, TUBB, TUBB2A, TUBB2B, TUBB3, TUBB4B, TUBB6, TUBG1, TUFM, U2AF1, UBQLN1, UBR4, UBR5, UBTF, UHRF1, UPF1, UQCRC2, UQCRFS1, UQCRH, USP47, UTP11, UTP14C, UTP18, UTP4, VIM, VRK1, WDR11, WDR12, WDR18, WDR37, WDR46, WDR5, WDR62, WDR74, WDR82, XPOT, XRCC5, XRCC6, XRN2, YBX1, YBX3, YME1L1, YTHDF2, YWHAE, YWHAZ, ZC3H11A, ZC3H18, ZC3HAV1, ZCCHC8, ZFR, ZNF281, ZNF512, ZNF768, ZNF778, ZNF793, ZRANB2

Column: 41419_2020_3099_MOESM9_ESM.xlsx-Analysis_vs_Ivanochko_et_al-Detected_in_both_pink
Caption: pRSV-Rev were used as described. Primer sequences are provided in the Supplementary Material Table **2**  Supplementary Excel table 2 -Interactome
Genes (210): AATF, ABCF1, ACTR1A, ACTR3, ADRM1, AIFM1, AP1G1, ARID1B, ARL1, ATP1A1, ATP2A2, BSG, CAD, CAPNS1, CBX3, CDK1, CHCHD3, CIRBP, CLTC, CMAS, COPE, COX4I1, CPSF6, CPSF7, CSNK2A1, CSNK2A2, CSNK2B, CTBP2, CYC1, DARS1, DCHS2, DDOST, DDX1, DDX17, DDX56, DNAJA2, DNAJA3, DNAJC9, DNM2, DPM1, EEF1D, EEF1G, EIF2S1, EIF3A, EIF3B, EIF3D, EIF3E, EIF3F, EIF3H, EIF3I, ELAVL1, EMD, EPRS1, ERH, ETFA, EWSR1, FASN, FBL, GALK1, GANAB, GAR1, GLUD1, GRWD1, H1-10, H2AC20, HADHB, HAX1, HDAC2, HNRNPA0, HNRNPA1, HNRNPAB, HNRNPC, HNRNPH3, HNRNPM, HNRNPUL2, HSP90AA1, IARS1, IDH3B, ILF2, ILF3, IQGAP1, KPNA2, KPNB1, KRT9, LBR, LDHB, LIG3, LRRC59, MACROH2A1, MAP4, MATR3, MCM7, MECOM, MRPS22, MSH2, MTCH2, MYH10, NACA, NAP1L1, NDUFA8, NDUFS3, NDUFS8, NOLC1, NPM1, NUDC, NUP160, OSGEP, PABPN1, PCBP1, PCNA, PDCD6, PDHB, PFDN2, PGAM5, PHB1, PHB2, PHGDH, PMVK, POLDIP3, POLR2E, PPP1CA, PPP1CB, PRKDC, PRPF19, PSMB2, PSMC2, PSMC3, PSMC4, PSMC5, PSMC6, PSMD1, PSMD14, PSMD2, PTBP1, PYCR1, PYGB, PYGL, RAB11A, RAD21, RALY, RAN, RBBP4, RBM15, RBM8A, RBMX, RCC1, RCN2, RFC3, RNPS1, RPL11, RPL13A, RPL18, RPL22, RPL24, RPL27, RPL27A, RPL4, RPL7, RPL7L1, RPL8, RPLP0, RPN2, RPS10, RPS11, RPS13, RPS18, RPS2, RPS24, RPS3, RPS3A, RPS4X, RPS5, RPS6, RPS7, RPS8, RPSA, RSL1D1, RUVBL2, SAR1A, SERBP1, SERPINH1, SET, SF3B4, SFXN1, SKIC8, SKP1, SLC25A11, SLC25A3, SLC3A2, SMC1A, SMC2, SMC3, SMC4, SNRPA1, SNRPB2, SPATA7, SRPRB, SSB, SSR1, SUPT16H, SYNCRIP, TECR, TIMM50, TMED10, TMEM33, TMPO, UPF1, UQCRFS1, YBX1, YWHAE

Column: 41419_2020_3099_MOESM9_ESM.xlsx-other_EVI1_interacting_proteins-Previously_reported_EVI1_interacting_proteins
Caption: pRSV-Rev were used as described. Primer sequences are provided in the Supplementary Material Table **2**  Supplementary Excel table 2 -Interactome
Genes (96): ADNP, AKT1, ARID1B, CAVIN1, CBFB, CCT2, CCT6A, CDC42BPB, CDY2B, CHD4, CREB1, CREM, CSNK2A1, CSNK2A2, CSNK2B, CTBP1, CTBP2, DDB1, DNMT3A, DNMT3B, DYNC1H1, DYNC1I2, EZH2, FOS, FOSB, FOSL2, GATAD2B, GTF2I, H2AZ1, H4C1, HADHA, HCFC1, HDAC1, HDAC2, HDAC4, HIC1, HNRNPF, HNRNPU, IMMT, JUN, JUNB, KAT2A, KAT2B, LMNA, MAPK8, MECOM, MRE11, MSH2, MSH3, MSH6, NUP133, NUP160, NUP205, NUP93, PARP1, PFKP, PKP1, PLEC, PPIA, PPP1CA, PPP1R9B, PRDX1, PRKDC, RAD50, RAN, RBBP4, RPS19, RRAS2, RSU1, RUVBL1, RUVBL2, SMAD3, SMARCA5, SMARCC2, SMARCE1, SMC1A, SMC2, SMC3, SMC4, SMCHD1, SON, SPI1, STAG2, TBL1XR1, TJP1, TP53BP1, TRPS1, TSPYL1, UPF1, USP7, XRCC5, XRCC6, YY1, ZNF148, ZNF281, ZNF516
